Paper: PMC3277768
Gene lists read by software from the paper's tables and supplementary files (Rummagene). Names were converted to human gene symbols, whatever the organism studied; row order is not kept.

Column: M111.013904.nxml--Gene
Caption: which were significantly up- or down- regulated in AS patients compared with healthy individuals (**Table II**)  Proteins significantly up- or down-regulated in AS compared to controls. Individual sera were IgG depleted and albumin was biochemically removed. Proteins were digested and analysed by mass spectrometry. We identified 22 proteins which were significantly regulated between AS and control using LC-Progenesis software (p < 0.05 for significance of regulation)CRPC9CFHR5TFCFBAPCSSERPINA3GSNPON1ITIH2SERPINA6ITIH1APOBAHSGIGFALSSERPINC1THBS1RAB27AC21orf59TTRPPFIBP2SERPINA4
Genes (22): CFHR5, IGFALS, SERPINA4, APOB, SERPINA3, SERPINC1, TF, ITIH1, PPFIBP2, CRP, APCS, C9, RAB27A, CFB, SERPINA6, PON1, AHSG, TTR, ITIH2, GSN, THBS1, CFAP298
